Source: Rummagene, which extracts columns of genes from supplementary tables. Genes are given as human symbols even where the study used another organism, and not in the table's order.

Genes (33): STIL, KMT2A, PTPRK, PRCC, LRIG3, KIAA1549, NCOA2, KAT6B, ERC1, NKX2-1, ZNF331, PRKCB, DDX5, NFE2L2, ERBB4, NF1, PPP2R1A, CAMTA1, MYB, CTNND2, PRDM1, STAG2, ARNT, ETV1, CTNNB1, CIC, COL3A1, MYH9, PRKD1, TET2, CTNNA2, ALK, EML4
Column: 41698_2024_786_MOESM1_ESM.docx-6-Driver

Paper: PMC11733135
